Paper: PMC13530401
Gene lists read by software from the paper's tables and supplementary files (Rummagene). Names were converted to human gene symbols, whatever the organism studied; row order is not kept.

Column: FSN3-14-e72303-s005.xlsx-Sheet1-Table_S1_Target_genes_of_4-HNE_BaP_and_PhIP
Genes (936): PGK1 XPC DAXX CREBBP SYP IRF7 GADD45A MYLK ACTA1 SBNO2 WNT6 ALB AMPH BACE1 ELOC RALGDS RABGEF1 IGF1R CEP290 RXRB PCGF5 PIM2 CHKA TP53BP1 MAFK RNF128 CSF1R GGT1 PDYN DDAH1 TNFRSF1A TANK IFI16 JUND ALDH9A1 AGO3 DNAJC3 SASS6 PGD HSPA2 FASTK ETV6 CCL22 H6PD SGO1 POU2F2 CALR3 PCNA CDC25C CCNA2 PSMD12 TNFAIP3 CSF3 BNIP3 CCL3 PRDX5 RAB11A IER3 PARP12 MAF1 MTMR10 FBXO15 CHEK1 VEGFA TRPV4 ETV3 CLEC5A RELA FGR ADORA2B CD300A REN CYP1B1 RALGPS1 RIT1 MARCKSL1 CAP1 FABP5 BCL2L1 NR1D1 FBXO5 INS CAT METTL14 ALPK1 GPX3 ALDH3A1 ALS2 FGFR1 PSMB10 CLDN11 BLZF1 YBX3 NQO1 RDH12 GSS PRDX1 FKBP14 PKM ATAD5 ARHGDIA NFE2L1 CES2 EDN1 CDK6 CTSL E2F2 ADRB2 HPGDS USF2 GATA3 TRIB3 TSC1 KRT8 ASPM FBXL20 CPE KIF20B DNAH8 ALDH6A1 VDAC2 PHF21A MTOR MAP3K5 PIK3CB CCNK ISG20 TRAF3 DNAJB4 EPS15 CDKN1C NEU1 IL27 SMC4 DST TBL1XR1 IFNG ALOX5 PXK IRGM CUX1 RPS27A IRF3 ESPL1 ERCC1 VIM PPARD ENG GPLD1 INSIG2 ITGA7 BUB1 PLA2G7 GCLC AP1S3 PIK3CD CCND2 MAFB SHOC2 PTGES YWHAH EP300 PDCD4 SRP9 PPP1R15B PGM2L1 ALOX5AP MKNK1 CD300LB CD44 HSPB1 PHB1 NOX4 RAF1 P2RX5 S100B APOA1 EFNA4 RGS1 ITGA6 MYC HSPA4 MOV10 DDR2 RGS2 MAPT GCH1 ACTN4 HPRT1 CCND3 EIF2AK3 UBE2L6 CYP2B6 CD163 SLC27A5 BZW1 AHI1 FBXO39 PAEP ODC1 SP2 GBP5 LY6E IDH1 ADI1 ARRDC3 TPI1 USP37 ARHGAP22 TGFBR1 PPID JUN HMGA1 PCYOX1 PDIA3 KLF7 CYTH4 H2AX BCL6 HNF4A GPX1 POLL TUBA4A POLE F3 CXCR4 SERPINB9 SPP1 GNAT3 IKZF1 HLX ARHGAP11A SMAD1 CD300LF SERPINI1 DLGAP5 CLEC2D ADH7 SUCLG1 APC UVRAG HSP90AA1 STING1 NR2F6 HDC ITGA5 NCK1 CTNNB1 HERC5 GTF2B IFIT1 MAP3K20 LY96 ALDOA RPP38 BBX CTSD BCL3 GNB2 HCK BCL2 RIOK3 PCSK2 MKI67 AKNA HMOX1 CYCS IL33R GSTA1 DRD2 BGN ELP1 INPPL1 ALDH1B1 MOCOS HSPA8 POR SGPL1 IMPACT ABCC1 LIF SSBP3 POLD1 ATP1B3 PARK7 STMN1 SLC25A27 SFN STK11 FCRL1 PHF11 CXCL1 SPRY2 RGN BHLHE40 NFATC1 HCAR2 IL3 TLR4 RB1 STAT1 ALDH2 GPR183 XDH DNASE2 BDNF SAMHD1 CASP9 HSP90AB1 IFIH1 NFIX NOX5 CBLB FASLG TOP2A CCL17 FBLN5 HELLS ENTPD1 NUSAP1 RSAD2 ETS2 CLK3 CD40 ARHGAP27 LAMP1 TF IL6 DGKH TERF1 GSTA3 MAPK14 ALDH7A1 SRC ICAM1 CISH LPIN1 IL9 SIRT3 HIVEP3 CXCL14 APOE PLK1 CDH2 FBXO31 TBC1D31 PPP1CA NT5E BCAR3 BHLHE41 NOS2 EIF5A COMT SLC7A2 SPAG5 TXNRD1 BLVRA ATM TFDP2 PON1 LAT AVIL PDGFRB P2RY11 HASPIN CD86 NR1D2 NEK2 ENO2 IL6ST PRDM1 SUMO3 ITSN1 SP110 RACK1 CXCL8 IFNB1 GUSB SOAT1 SERBP1 ATP8A1 BLM BID RND1 PBK STAT6 TNFAIP2 SP1 GABARAPL1 RASSF2 AGRN CENPA UBE4B HSD17B11 CDH1 CKS2 REV1 CCL2 PIK3R2 SGO2 AKR1B1 FOSB HGF CFB NFKB1 JUNB RAD51 ZFP30 USP18 PSMC3IP ALDH5A1 CYP2E1 SAMSN1 TNF UCP3 ULK1 GSTP1 CACNA1A FBXO30 CYBB HERC3 HUS1 APOB FABP3 NEIL3 ISG15 PPP3CA ATF3 IL17A STK17B ATG5 RAD23A CAPNS1 HSD17B10 ERCC2 GCLM ID1 E2F1 MMP2 C11orf65 GBP1 IL4R GSTM1 ERBB2 CTRL RASGEF1B MAP2 LIPA ANXA5 CCL7 CNMD MPO CD83 DFFA HSPD1 NCOA4 LPAR1 HBP1 CCR1 GSK3B C5AR1 SP100 CLEC4D TAC1 FBXL17 PPP1R15A ELK1 IL2 GNB1 G6PD NR1I3 PLA2G2A RHO MYBL2 PLK2 MAP2K5 TRPA1 NFAM1 PDGFB PPARGC1A CCNT1 ZBP1 CASP3 IFIT2 CLEC12A RAD54L PHGDH NKIRAS1 MAPK9 IRAK3 KIF11 FCGR1A EIF4EBP1 EME1 PA2G4 MAPK1 IKBKE ITGB6 CHAT SCUBE3 ATP5F1A IL6R CSNK1G2 ADIPOQ SRF OTUB1 STRADB RPS6KA2 FOXM1 HBEGF IL1B FXN CD36 DYNLT3 TP63 BMP4 CDK2 ARHGEF3 RBL2 CBR1 DAPK1 GATAD2B IL10 NECTIN1 MMP9 TSC22D3 NGB SCARB1 STAT5A NFRKB ACTB CCNG1 UBE2T RASSF8 EIF2AK2 SLC7A11 IL18 IL7R EEF2 REV3L CDKN1A LYN ERCC5 ETS1 NFE2L2 NUP210 MCM4 ASF1B NBN CDK9 SOCS3 GSTM2 CEBPA PPARA CREG1 FCGR2B FEN1 CCL4 TRIP13 ATP6V1A NR3C1 APP F2R MLH1 B2M SATB1 LTB IGF1 SNAPC5 RALBP1 PLD2 GPX4 NMB MTHFS IL1A CDC20 NOX1 CHML JDP2 S100A4 TBC1D12 FPR3 ITGAM BATF2 CYP1A2 IGF2BP1 HIF1A ATF2 GPX2 DAP TP53 COXFA4L2 PTGS2 ZSCAN29 FANCD2 MARK3 CAPZB NR4A1 E2F8 CYSLTR1 UBE2I ZNF91 CREB1 TSC2 APEX1 TADA3 ATF6 KAT8 LIPG TXNIP MX2 STK3 ZFP36 PTPRA IL10RA HIVEP2 BCL2L11 BMP1 TJP1 UBE2A ATG7 CYP2J2 FKBPL ALDH1A1 FAS ZMAT3 P2RY2 GOT2 GNAS ZWILCH NEK3 NOTCH1 APOD CDCA2 ZBTB20 IL1RN POLH EPHX1 TUBA1B RNF167 PTK2 NLRC4 MYB PLEKHO1 DDIT4 CTTN AKR1C3 RNF19B PGLYRP3 REL DCN KRT18 MXD1 FUBP1 NSL1 MCM6 MAFG PHLDA1 KPNA2 CALCA TGFB1 CD14 CRYZ DENR TIMP1 SRXN1 CDKN2D NFKBIZ BRAF SPA17 CS GSN PTGR1 ENO3 MAP2K4 EPSTI1 PAIP1 SNCA CASP8 MBP BLVRB PDSS1 GBP3 CCNF XBP1 CYP4F11 CXCL10 TLR1 CARHSP1 HSF1 PIN1 NEO1 IFITM2 RPS6KB1 EIF4E2 NAPB LCK IL36A CCND1 UBE2D3 CCNG2 POLB PLEKHM1 OGDH MITF UCHL1 EIF2S1 NRP1 TNFAIP8 SOD3 RAET1E NUFIP1 CKS1B AOAH HSPA1L GAPDH FECH CADPS CHUK CASP4 NFX1 GNA13 FOS COL1A1 PEX7 CD47 ADORA1 THRA ALDH3B1 CFL1 P4HB MAP2K1 NFKBIE HMGA2 JAK2 ENO1 PRKCI AKR1C1 PTPN1 DBF4 ZBTB7C CCL5 DNPH1 AGO2 RFFL HTATIP2 PARP1 CALCOCO1 BABAM2 SERPINB5 ATR AKT1 TIPARP IL12RB1 HINT1 CRY2 GSTM3 NLRP10 ANP32A TXN CASP1 CASP2 GLUL GAK TBK1 LRRFIP2 CILK1 ARHGAP5 GEN1 POLQ CASP7 CSRNP1 CP PER1 LMNA SIRT1 FOXO3 LCAT RBL1 EID3 GSR MAPK8 PROCR BIRC5 SOD2 DHX58 AKR1B10 CXCL5 DIO2 TFEB CDH3 FADD GSTA4 ECHDC3 TACC3 AKR7A2 SPRY1 PSEN1 ACTG1 TCF3 NLRP3 GHRL BAD EIF4E HSPA4L HSPA9 TYR DFFB GATB RARB CES1 UCP2 FOSL1 HSPA1A ANLN APOA2 SRPK2 UBA1 TSPYL2 MMP1 BUB1B PTGER4 ACTN1 CA2 NUP85 F10 ARID5A DDIT3 RIGI EPS8 RPE65 S1PR2 SRPK1 ERN1 FTMT ERBB4 DPYSL2 SELENOP TXN2 ATF4 MUTYH RASGRP3 UBE2C NF2 NFIC TRIM24 EIF2A CLEC6A SELENBP1 PPARG NME2 IL18RAP CAPN2 RXRA PGS1 PILRA BBC3 AOX1 NDC80 PLAGL2 MTSS1 MAP1LC3B SGK1 HSPA5 TBC1D8B OSM TOP1 METAP1D FBXO22 BAX ESRRG SUV39H1 CDC25A NAB2 MAPK3 TSG101 CROT ITGAL ERCC6L PRKDC NEK6 PPIL1 NUF2 SQSTM1 UHRF1 AIFM1 RARA IFIT3 KDM6B AKR1A1 LRRC59 PENK CYP3A4 ABCC2 ZDHHC18 OAS3 SNCB ABCA1 MNDA TP73 MB AGT HSPH1 GHSR FEM1C KLHL6 TSPAN31 IL13RA1 WSB2 SESN2 OR8D1 TRAF3IP2 FOXP1 TNFRSF10B NOS3 IRF8 SOD1 XAF1 IFI44L POLK GNAQ HSPA1B CCNB1 STAT3 NFKBIA ALOX12 EZR MME CSF2 CASK MSH5 CAMK1D MX1 YES1 FOSL2 CRY1

Column: FSN3-14-e72303-s006.xlsx-GEO-DE-gene-Table_S2_Differentially_expressed_genes_in_the_GSE164760_dataset
Genes (45): C1RL GLUD1 ACSM2A ALB GLUL CYP2E1 CYP4A11 AHSG MT1G AFM CYP2C8 MT1X HP GPX3 BHMT GYS2 GC GGH APOC3 CRP TPT1 GSTA1 MT-ND4 MT2A SRRM2 APOA1 KNG1 UGT2B7 ASS1 ADH1B C1R PHYH TF MT-ND1 ADH1A EPHX1 SPP1 MT1F CRHBP RPL32 UBB IFITM3 HAMP ACSM2B SLC22A1

Column: FSN3-14-e72303-s003.xlsx-Supplementary_Table_S3-Table_S3_Protein-protein_interaction_PPI_network_data_of_the_DEGs
Genes (41): MT1G ACSM2B C1R CYP2E1 AFM TPT1 UGT2B7 EPHX1 SLC22A1 UBB BHMT CYP2C8 GLUL MT-ND4 SPP1 PHYH MT1X GPX3 ALB ADH1B MT-ND1 RPL32 ASS1 CYP4A11 HAMP ADH1A GC TF KNG1 APOA1 GSTA1 GLUD1 AHSG ACSM2A MT2A C1RL GYS2 MT1F HP CRP APOC3

Column: FSN3-14-e72303-s007.xlsx-Sheet1-Table_S4_Genes_selected_by_LASSO_SVM-RFE_and_Random_Forest_algorithms; FSN3-14-e72303-s007.xlsx-Sheet1-Unnamed_1
Genes (8): TF EPHX1 ALB GLUL GSTA1 GPX3 SPP1 CYP2E1

Column: FSN3-14-e72303-s007.xlsx-Sheet1-Unnamed_2; FSN3-14-e72303-s002.xlsx-Sheet1-Table_S5_miRNA-TF-mRNA_interaction_network_of_CoreGenes
Genes (6): EPHX1 GPX3 TF GSTA1 CYP2E1 ALB
